Paper: PMC9398691
Gene lists read by software from the paper's tables and supplementary files (Rummagene). Names were converted to human gene symbols, whatever the organism studied; row order is not kept.

Column: ECAM2022-2624434.nxml--Gene
Caption: (VEGFA), fibroblast growth factor 2 (FGF2), prostaglandin G/H synthase 2 (PTGS2), and interleukin-10 (IL10) (**Table 2**)  Information of the 10 key targetsTP53VEGFAPTGS2ESR1PIK3CAIL6CXCL8FGF2CCL2IL10
Genes (10): VEGFA ESR1 FGF2 IL6 PTGS2 CCL2 CXCL8 PIK3CA IL10 TP53
